Gene lists read by software from the paper's tables and supplementary files (Rummagene). Names were converted to human gene symbols, whatever the organism studied; row order is not kept.

Genes (1221): CDK3, FAT3, ZDHHC23, TMEM64, EXOSC3, GTF2F1, ZFAT, KATNAL2, SULT1C4, BAX, RIMS3, LBH, KCNN3, EGR1, DNAJA3, SPINK1, SERPINE1, SLC22A7, PRKACG, ADCY5, DUSP15, METRN, RET, TXLNA, ROBO1, CDKN2A, SMAD7, TBX20, CNR1, IL13RA2, ATRX, SOX9, SLC35C1, KCNJ8, MMP3, NEK9, OXA1L, KAT2B, REST, IL22RA2, CACNG6, NDUFB8, KCND3, KRT28, ABCA4, SNRPB, SUV39H2, ATF4, COL19A1, POLR3B, STAT3, PRPF19, PPP1R13L, GALR1, NUP98, MCM10, ADGRF4, PSEN1, DCSTAMP, SLC7A13, NEDD8, IRF2, MAP3K4, ORMDL2, KCNG2, NLRC4, SCIN, AIM2, NLRP12, SLC34A2, SPESP1, ESR1, EIF2B4, CCL25, WFDC12, MAPK3, GPR15LG, FOSL1, MYOG, TTK, CDK5, MYBBP1A, MKRN1, PPCDC, RPL15, E2F8, CTNS, ESYT2, MTM1, MFHAS1, SRC, ECM1, RHBDL3, MCOLN3, LPCAT3, SCN1A, CTSB, PLXNB2, TACR2, HLA-DQB2, MC3R, NEK2, CENPP, NIF3L1, AKT1S1, RPS24, CCR3, OASL, ANK1, BRSK2, GSTP1, PRKCD, DGUOK, CALM1, HCN4, SEMA6B, SYVN1, BBS4, VAX1, BBS7, CD40, ELFN1, JPH3, NUDT18, LAMC2, CX3CL1, ADK, KAT5, UNC13A, GNAS, ZFP91, SRP54, WNT2B, TNFSF14, CEBPA, NOS1, RRAGB, INSR, ANXA2, HADHB, CP, GLI2, MTMR14, DRD2, USP19, SLCO1C1, UGT1A1, TIMM10, ADI1, CIAO3, CCR2, PSMA4, STX7, YWHAG, RHOA, SYNJ1, RDH10, VOPP1, PAWR, NRARP, ERBB2, MGAT4C, TRIM71, PTPN6, VPS4B, SMAD6, RIPK1, RAG1, GLRA2, WNT3, RING1, GPKOW, MGARP, CERS2, NKX2-5, EIF3G, GMNN, VPS33B, HTR7, SHC4, GRPEL2, QRICH1, KLF6, GNG8, P2RX2, PSMD5, KRIT1, TMF1, MMP12, TBC1D20, NCR3, ERCC1, CLU, CXCL6, GRIN2A, SEC62, ANGPT1, NTRK1, CALCR, RSF1, STK11, OSBPL3, RABGEF1, LIPM, CHN1, ACTR1A, EPB41L5, GOSR2, NDUFAF1, RPS10, DIS3L, AGMO, ZNF385B, DUSP22, ATP6V0B, NPC1, PYGL, POU5F1, AQP1, AGT, POLR3C, ASH2L, CRIM1, TMEM14C, LYL1, IGF2, PPP1R9A, BAIAP2, CREBBP, OTUD3, CBX8, TAF5, ZPR1, P3H3, CHMP6, PLA2G6, EIF2AK3, TDRD6, HNF4G, CNN3, OR51F2, RFX6, IL2, ITPKC, CTNNA1, LEP, OR6B1, PAK4, LCAT, SENP2, CDKN1C, UBE2J2, F2RL3, PSMA7, HTR2B, EPHA1, ROBO2, GNAQ, ENDOV, F2R, MT3, PSMD6, TCAP, NBN, ANK2, GCM2, PMEPA1, ABCA12, DLD, TGFA, RIMS1, CLIC3, LRP5, BYSL, PGAP3, PTK2, MRPL19, PEX12, TBX6, NDUFB6, TOR1A, TAB2, KITLG, SRI, CCL28, PRKACA, HGFAC, NID1, HTR2A, LCK, PFN1, FGF2, ACAT1, GPER1, ARHGAP32, SRSF4, WASHC2C, MOB2, ABI1, NPFF, KAT8, DDX39B, PLB1, FXYD3, IFIT1, SLC25A19, PSMD9, NCOA2, VTI1A, UBASH3B, SLC4A4, PNKP, CTSC, HYAL2, OPRL1, CHIA, TRIP4, H4C6, CS, CASK, VIP, FGF1, GPHRB, PRXL2B, RAB8A, YWHAH, OR1L8, IL1B, DDHD2, APOBEC3H, COX7B2, RAB3A, GFPT1, YTHDC1, POLL, PGM2, NF1, SPPL3, NRK, WNT2, SLC16A1, PDGFB, CDK5R1, CCL16, ABCF1, PALB2, SKA2, SCAF1, DYNLRB2, CXCL10, CLDN10, PDCD1, TK1, ZRANB1, HMOX1, SMAD3, EDN3, CORO7, CEP112, DNAJA1, NGF, OTUD7B, C1S, CD38, RINL, GNG5, CNNM4, DVL2, ZNF282, NFKBIL1, DCC, TLR9, CCL23, PSMB4, DHRS4, WNT8B, FPGS, MEX3C, NGFR, CPN2, ITPKB, UBE2V2, PPP1R16B, SAMD8, GLRB, ALOX12, MPC2, MRPL36, SMARCA4, FGF17, RAE1, PPP3CB, IRS4, FNIP1, CBLB, CLN3, ALX3, CAMK2A, NANOS3, OPCML, IGFBP6, NCAPD3, LRRC4, HNF1B, IFITM1, BTRC, FZD4, CHRM3, NDUFS3, RAD9A, PSMB6, DCN, TNNT1, PGM1, KCNA3, DAB1, RACK1, NUDT4, NARS1, KLK8, VDAC1, LRP10, HRAS, LAMTOR2, ADRB2, PREX1, CDH5, VAV1, CCNB2, ERCC4, CSNK1A1, BLK, PDZD11, BECN1, ADGRG3, AP3S1, SAMD4A, ADM, TARS2, EPHB4, LGI4, ARHGEF10, PLIN5, PDCD5, RPL41, SPMIP4, EDF1, ADA2, RNF149, PSMG2, POR, WNT16, SKA1, OR4C16, NXNL1, LIF, PRKCG, H3C3, HOXA2, EAF2, CPA1, RC3H2, FGF8, APC, CYP1B1, SLC22A3, FBP1, SACM1L, FETUB, RERE, TSG101, KCNC3, CRCP, MEF2A, SMAD2, EOMES, WNT5A, MCM8, PPARA, GMFB, CRKL, IPO5, DBH, SEMG2, C5AR2, MTOR, KIF13B, CDK6, OR5H6, SLC25A20, CD1C, PTPRJ, ANPEP, GNG13, RPS19, CCR8, SPEF2, KRT12, SYF2, MSH2, GPHA2, PLSCR4, LAMB1, AR, ST3GAL3, RAB1A, AVP, PLG, NES, FGFR2, SIRT1, QPRT, DUOXA2, BCAR1, SEC61B, STARD13, LRP6, LEF1, PARP1, MSX2, RPL14, PENK, HES1, IFNG, CLCN3, HDAC6, PELI2, FGF19, MTHFD2L, TXN2, CLASP2, BBC3, ACSS3, FGFR1, NRP2, TPR, SLC5A12, SNAPIN, RFWD3, SSX4B, PABPN1, BEST3, MAML1, PTK2B, CNTNAP1, EIF2S2, PANK3, ERN2, RPS23, UCN2, NME2, IFT172, ESPL1, IKBKE, PTPN5, THOC6, RRAGC, LYPLA2, PSMD7, SLC13A5, USP22, KIR3DS1, H1-5, CD4, HGF, WNT4, MSH6, FCHO1, CYP4F12, LNPEP, LRIT3, VAMP2, CUL4B, PML, CIB2, TRAF6, H4C1, VCP, IDO1, CCN2, KLRC4-KLRK1, ITGA5, BPGM, HSPA4, HMGA1, DMTN, MFRP, SNAI1, SCRT2, ENG, MAP3K7, DCAF7, NPPB, TNFRSF1B, IMPG1, NDUFB11, TRPC6, NDEL1, APOH, APBB3, ADNP, HIPK2, PBX1, PPM1A, SMC1A, HSPD1, FECH, CREB3L4, KCNV1, ECM2, CLDN7, PSMD11, HYDIN, AKAP14, MRPL46, IFI16, RPS27, INPP5J, RNF128, STAP2, OSBPL8, SOX4, TMEM129, FANCI, FBH1, AKT1, HHEX, CCHCR1, RHD, RAB6A, CLIC4, BNIP3, VAMP8, CTSH, CPSF1, SLIT3, PDE6G, RNF168, PSMB10, BLM, GOLGA8B, HCRTR1, TPPP3, ADH5, GYS2, HAO1, CDC25B, CRYGD, TUBB4B, HNRNPA3, KLK3, TFAP2A, POU4F2, SLC39A5, NR4A2, TGFB1, ARHGAP18, UBIAD1, RTN4RL2, OPRK1, TBC1D15, B4GALT6, MYH8, CORO1A, TAPT1, ONECUT1, CA4, SLC38A7, IL6ST, PTPRN2, IL12RB2, FAS, NECTIN3, HEY2, PAH, GET3, GCK, RPTOR, EP400, DOCK8, MDH1B, PI4K2A, STIM1, AKT2, ATP6V1C2, MKNK2, ATP1A1, MED27, FBF1, CTLA4, RTRAF, SMAP1, MAP2K2, MAP6D1, SAMSN1, GOLIM4, LCN12, AP2M1, BDNF, HOXB3, CTSL, TBC1D16, NUS1, SNX5, PTGS1, SCN3A, RYR1, PSMC5, EFNA4, CNOT6, ITGB1, RPL9, AGO2, RMI1, SERPINA10, SLC2A8, SGMS1, ARPC5, NDUFV3, KRAS, HSPA1B, AMOT, GBP1, HDAC4, NEK4, IL15RA, PCDHB2, FIGNL1, LRPPRC, RMDN3, DSG2, RHOH, KCNAB1, KIF2C, GLI1, IFNA14, CDH13, FOLR1, MAGI2, LIPC, PID1, RAG2, EDN1, RYR2, PRKX, AIPL1, SLC4A5, MPI, PRDX3, CORO1C, SLC36A4, WDR3, CEP164, APBB1, IL17A, TNFRSF14, PSMB9, ACVR1B, ARRB1, RPL37A, LBP, DGKI, ANAPC16, HYKK, NRAS, OR10H3, KCNJ11, PANK2, STX1B, SLC35B3, CLIP2, KIRREL3, NFAM1, SLC26A1, TAF1, CACNA1D, SNPH, GBA1, BTK, C1GALT1, SMC3, AACS, CYP11B1, PIP4K2B, SLC22A9, LSM2, CHMP4C, ADA, RARB, KRT13, PSME3, DYNC2H1, AKAP6, DBP, OR51T1, SLC30A1, FLRT1, KIF14, SOCS1, CACNG3, CDH9, STAT5B, CCL19, COLQ, TUT4, TPRN, TRDMT1, STC1, HM13, H3C12, FBN3, PSMB7, DGAT2, GTF3C3, PIK3R5, INPP5D, UPRT, ARHGEF33, NOS2, BAIAP2L2, CPE, TCF7L2, PRKCB, CDH8, ARG1, HS3ST2, GRIP1, MBL2, RAP1A, MAS1, CAV2, HAS2, C1QTNF3, PABPC4, OGT, GHRL, PITPNB, RAPGEF3, BCL3, PATL1, HTR3A, DAB2IP, FZR1, NPC1L1, SPTA1, GRIK3, BANK1, PCDHB13, PIK3CA, DDX23, SPTB, RNF103, BCL6, PSMA6, DUSP10, TMEM150A, PREB, COL5A2, ARF6, CALCRL, RNF4, PAX7, CUL1, PPP2R1A, BIRC5, DPPA2, PKDCC, CDC42, TLR6, ATP2C2, ACTG1, DNMT3A, PLA2G4A, WNT3A, SMAD4, TRIM37, TOR1AIP2, CCKAR, CACNA1H, NIT2, SOCS5, NRG1, GNPDA2, SULT2B1, NUP88, CASP1, CORO1B, ZNF268, PTH1R, SMPDL3B, SERINC4, AIMP2, SEMG1, NFATC4, RFX4, MEOX1, TINAGL1, MEIOB, MLH1, CDCA5, SGSM1, LAMTOR1, CD59, SLCO1A2, RAB30, CDKN1B, PPEF2, DDAH2, KIT, ERBB4, ACTR8, PAM16, PCM1, NIPAL4, GRIA1, GAS6, HOATZ, MOAP1, EML5, HLA-DRA, RAMP1, ABCB11, IFNGR1, SHH, RPS20, RAB11B, BDKRB2, H2BC12, TRIM24, RHOB, DOCK11, PSMC6, RUNDC1, SLC7A7, VAMP7, FOXP3, TAF9, TMEM100, IRF5, CFP, NUP160, ABCD2, PFKFB2, DLG2, LRP12, ABI2, VEGFA, MEF2C, ALDH1A3, CD300A, TICRR, ARAF, SH3YL1, TIMM22, PKD1L2, EPO, METTL3, UGT1A4, PHLDB1, HABP4, TRIM62, FAM110C, PCYT1A, GALR2, RAB3IP, ZFYVE27, RAB3GAP1, TLR8, GNPTG, UGT1A3, OPRD1, CARD14, MMP9, CDC45, SMAD1, GNB1, ABHD2, NAGLU, DYNC1LI1, TSC1, CTPS1, OXSR1, GPC4, BAD, CSF1, FAF1, CTNNB1, EYA1, HDAC2, CRPPA, RHOT1, GATA4, BIN1, KCNIP4, MAPK10, PDHA2, KLF13, ITGA8, CYB5R4, CWC22, MED23, GSK3B, MAP2K1, SCN3B, IREB2, RAB11FIP2, DRD3, ATRAID, GRIN3B, RPS16, HLA-DRB1, RGCC, SIN3A, SMPD4, RBMY1J, PRIMPOL, MAPK1, TIMM10B, AKR1C3, ACTR3, LAMTOR5, ERO1A, TGFBR1, PIK3C3, GSS, ZPBP2, TRIM9, ST3GAL4, OR11H2, HMGB2, SLC25A6, RAD51, BMPR1A, FEZ1, SH3RF2, ANKIB1, KLF16, NME8, BUB1, KRT25, KCNJ15, MYBL2, IRAK1, PDPK1, MYL2, CNP, GTF2B, TP73, NFATC1, INS, TMLHE, TRAF2, MDFIC, AGTR2, SERTAD3, XIAP, KAT2A, PLAGL1, GRB2, BST2, PSMB2, SLC6A16, MRPL37, EIF4H, GATA1, THRA, CDKN2B, ACLY, C16orf89, PIP5K1B, NSG2, TP53, GTF2H4, GADD45A, CYBRD1, PRKCZ, RANBP2, NAA16, SPARC, CDON, ACSL6, H3C10, CYP4V2, NUP155, PROS1, RSPO3, MYBPC1, PTCH1, DISC1, POT1, MAP3K1, ZC4H2, SIGIRR, ALPK1, SYTL2, XCL1, PF4, CCL17, ROR2, PSAP, ATP6V0D1, AXIN2, TSPAN17, GCNT1, RARA, H4C9, MYH10, PPM1M, PRMT5, SCN5A, COX7A1, MAZ, RAP1GAP2, CLDN19, GBX1, ULK1, ABO, NME1, SRGAP2C, MTNR1A, ZP4, HSP90AB1, SPIN1, LALBA, TIRAP, C1QBP, GZF1, AJUBA, NUB1, PDCD6, PTBP1, TAF4B, HDAC5, CUX1, IDH1, DCP1B, TMEM59, FABP1, HGS, F5, BCL9L, PSMC2, SACK1H, SESN2, LIN28A, TMEM161A, EPN2, CAV1, LAT, PLPPR4, PTGER4, EGLN2, FYN, DNAAF11, CHAF1B, AHRR, SLC38A3, LOXL2, NFAT5, CPAP, SLC44A4, RNF11, PTN, HOOK1, ESRRA, PPP1R12A, OCSTAMP, RDH13, SEMA4C, GNG2, NLN, GLS2, TSC2, GPR3, STING1, MYC, PFKFB4, SPIRE2, OXTR, HSD11B2, FA2H, STAT1, RAB5C, PXDN, SULF2, RPS27A, CLIC1, METTL1, AUH, JAG1, FAM20C, TFR2, ITPR1, ANAPC11, TBC1D10A, CCL24, SREBF1, GRM3, DHRS3, CENPW, MAD2L1, JAK3, PLSCR1, TAF2, NMUR2, PRKN, FGF10, TNK2, PPARGC1A, KCNIP3, AGXT, CDC20, CNBD2, NDRG4, MILR1, XBP1, GPR37, AVIL, TRPV4, PLXNA3, TIAM2
Column: pone.0200003.s006.txt--Unnamed_122

Genes (1202): SIRT1, CDH4, CCT7, CDK7, CYP1B1, NRK, NEUROD1, FEZF2, HIC1, VLDLR, CYLD, GRIN3B, SLC25A29, EPB41L5, GDF11, EIF2S3, KCNU1, NAPSA, INHBA, FGF10, ATP13A5, ENPP2, ERN1, CD58, PDE10A, GATA3, PLAU, BLVRB, NUCLEOLIN, CHRNA10, IL17F, P2RY1, HOXB8, CCL26, DDX5, NR4A3, RUNX1, WNT3A, CHMP4B, GAS1, TNS2, RAD51D, NFKB2, LGALS8, EPCAM, BRIP1, AP2B1, CDO1, PICK1, CPT1A, ANK2, NOD2, FGFR3, MSX1, RPS6KB1, TAF3, NDUFS6, ECSCR, RAB8B, UAP1, PPAT, EGFR, ERCC6, TAF2, SERPINE2, TIMM10B, AREG, ERBB3, SHARPIN, MTOR, MAX, BCL2L13, EEA1, CRIPT, ACADVL, NLRP1, YEATS4, ODAD1, IDH3G, CAMKMT, BTG4, CTSB, ERRFI1, ACP5, FBXW11, PRKAR1A, MMP2, KRT81, MRPS16, DAXX, NTRK1, KAT2B, RPL10A, NDRG4, MDFIC, BANK1, EDNRB, ATP1A2, KMT2C, WNT5A, ARRB2, GATA6, NUP58, NRBP2, PPM1A, SLC27A1, SMARCD3, SEMA3E, FBXO7, PSMD10, FLNA, LCMT2, IRF3, JAK2, VAMP1, HCRTR2, ETF1, SERPINA10, UNG, CTNNA2, SNCA, PTPRT, AMIGO1, IL20RB, SLC66A1, PTPRB, TP53BP2, CNGB3, PPARA, CCDC13, SPACA1, CACNG4, INSR, INS, RFX4, GPR119, SMARCB1, MICU1, TIMM9, PACS1, NRG1, DUSP19, CD34, PLA2G5, MBD1, FAS, PFKL, GNAS, HTR5A, HSP90B1, CNR1, APOBEC3G, AUP1, BRSK2, DNAAF2, VWC2L, MEN1, PTK7, DNAJA3, NEDD4L, MYORG, PEX5L, PSMD12, ACVR1C, CUL1, HRAS, RBM25, DRD3, NUBPL, WNT2, H2AX, BCL6, DRAM1, CLN3, MAK, RPS4Y2, SORD, RPS14, TNFAIP6, BCAP31, SLC51B, ADRA2A, PTPN2, SLC25A14, RC3H1, CDC16, CD244, LPAR1, GHRHR, ADD1, ITGB6, UGT3A2, EXOSC10, HHLA2, HLA-DQB1, LPCAT2, OSBPL7, TECR, DACT1, FAF2, OPTC, SHH, CCNB1, KDM6B, PAF1, AKAP5, ALG5, CPSF3, PACSIN2, PALM, NCOA2, VTI1B, CACNA2D3, RAB1B, TNFRSF1A, NUDT5, GRIN3A, VANGL2, FN1, PPP2R3A, PLCZ1, CD160, BIRC5, SLC17A8, MAN1C1, CDC42, PRKACB, SUPT5H, CUL3, ACVR2B, MYH7, LCK, NECTIN1, RHNO1, ACIN1, MRPS28, DEFB136, RGPD2, ITGB7, SCARF1, CNN3, TGFB1, SLC24A2, MAP7, PLAGL1, KHSRP, SRSF3, ATP6V1C2, PSMD4, CERS2, RANBP2, DCX, HEYL, SLC25A6, GCLM, SEMA7A, ENPP3, OXER1, APP, JAG2, NRP1, THRB, UQCRB, FBLN1, OR2F2, CFAP221, CLIC2, REEP1, CREB1, POU3F4, NF2, SETX, SPRY2, RNF123, FGF5, ABCB5, PPM1L, MYH10, SYT2, KIF2B, B3GALT2, LTA, MRAS, CCNE1, TESK1, BCL2L10, CHEK2, MECOM, KIF3B, N4BP2, GJB2, PPP1R9B, WASL, FKBP1A, ST6GALNAC1, H3C10, WNK4, NTSR1, UBE2D1, PSMC1, OGFOD3, KL, BBS9, R3HDML, VPS41, ARRB1, ADSS1, KRT222, CHRNB4, PTPRC, BRSK1, SELENOI, TAF12, MYO1D, JUP, ATRAID, MAD2L1, RPL34, KIF5A, ADAMTS12, MAGED1, PSMB11, OPRK1, EFNB3, STAT3, MDK, OSR2, OR6C68, PFKFB1, FZD3, SPRR2G, VRK1, ABL1, SERPINC1, IL22RA2, FIG4, NPR3, SSR2, EXTL3, MTMR2, TNF, BEST1, IRAK3, EFNB2, ANGPT4, NOS1AP, AVP, NYX, CAMK2D, MRPS9, CYP26B1, ABCB11, SEMA6D, TRIM5, OR52K1, ARL2BP, PCM1, SATB1, GHDC, CACUL1, GLRA1, PHF2, H1-0, CCL22, OR13C4, DDX3Y, EPHB3, TRPM8, INSIG2, WNT16, CTNNA1, RIGI, TIMP3, DGCR8, USP48, SERPINA6, TRIM27, CSNK1E, NR2E3, PCDHGB4, OVGP1, OR51T1, CCNB3, HLA-DRA, ADCYAP1, WNT4, SOX2, RPS6KA6, SLC17A9, CAMK1, VAT1, ZFHX3, PDPK1, BMPR2, RAB9A, RELL2, UBR4, PSMB8, SLC25A16, BAD, PAX2, HLA-DRB3, PNLIPRP2, STK11, POU6F1, VPS28, BBS4, TRIAP1, KCNK18, FYN, FGF18, ANKS4B, APBB1IP, PSMB7, SGF29, SLC17A5, ARFGAP2, IPO5, PIGB, MAN2B1, CHMP4A, KMT5A, VTCN1, PAM, TBXA2R, CAD, SPOCK1, IL3, COX4I1, RPL4, F8, FMR1, EGR2, NUP205, CTSC, KIFC1, CCL24, CIDEB, YWHAG, CEMIP, TKFC, KIZ, DLG3, ATP6V1E2, MMP17, SNX32, DUSP5, UBE2V1, CLDN4, CALHM6, HNF1A, RPL28, LSM5, SPATA6, ANXA1, RAD9A, PRCC, PSMC5, MYO16, NADSYN1, APOA2, GFI1, WDR83, DLC1, PPP1CC, RELA, MAPK7, ACAP2, EPX, GPI, CTSG, GYG1, DRD2, SRGN, GRB7, PRSS12, TAOK3, FDFT1, METTL14, PLA2G4A, OR1N2, HMGCS1, H3C14, SKAP2, ZNF546, MGARP, NPM1, H2BC21, SLC28A3, WBP2, FOXRED2, SIRT2, NRCAM, COL6A3, PCDH8, SHOX2, HDAC2, PTK2B, CHIA, CHMP7, LIAT1, C1QTNF1, TRIM34, NECTIN4, ROR2, JMJD6, FAAP24, KCNA4, RPL9, USHBP1, USP4, PRKCQ, ZFPM1, SLC36A4, CCNH, CASP8, PAX4, GTF3C4, RAB23, TCF4, TP63, TPP2, HBZ, EIF2S1, ARFGEF2, PIP4K2C, TRIM28, NGEF, NKIRAS2, PCBP2, DNMT1, PFN2, GDF2, HOXB13, STK16, COX7A1, OR5D13, TNKS, VASP, EME2, REC114, MTHFR, SETD3, OR4C11, SFRP2, MEF2C, GATA1, NDUFB3, POLR2H, GRM7, CD274, CLCF1, GIPR, HECW1, MTAP, UBB, WT1, PGK1, MCF2L2, HLA-DPA1, BAK1, BMP8A, GDF9, TXNDC8, POU5F1, TYROBP, RP1, GABRA2, GINS2, POC1A, SNX6, RBM8A, H3C1, SLC6A8, LPAR3, RPL22, NPY2R, RBSN, CXCR3, CLCNKB, TIAM1, GPM6A, SLIT2, ASCL5, ADA, EPB41, GRPR, COL11A1, NUP54, PTGER4, APOBEC1, SEC16B, RARA, ICOSLG, ROCK1, IFT57, NKX2-1, NEK6, DTNBP1, PREX2, PIWIL1, PKLR, SLC7A2, IL13, NDUFV3, PARD3, PRICKLE1, ANXA9, ADAM7, ID1, YAP1, SNRPB2, XPC, NOTCH2, AP2A1, KLF13, KNSTRN, NCOR2, SARAF, LMNA, GNG7, SUPT16H, COL4A1, PHF12, ACP3, RIPK2, HDAC4, ELOVL4, CXCR5, EPPIN, NKX3-1, ADAMTS1, RPS6, PVR, MACROD2, FGF16, TWIST1, TBATA, AGAP3, ECM1, EIF2AK3, H3-3B, PDGFB, FANCM, ARHGEF7, DEPDC5, PRPSAP2, BRCA1, BST1, KAT2A, RIPK1, HIPK2, PACS2, KCNH4, HOXD10, SMAD2, CDH1, BNIP3L, MPG, GOLGA2, PSMD1, CD8B, CDK1, PLXNA4, IL4, NR2C2, LIPF, TBX3, CXCL13, ITGB2, GNGT2, BRS3, EPS15, LAMTOR1, CSF1, CALM1, SLC7A1, H2BC14, GMPS, TBP, BSG, ADCY9, DNAJB2, GUCY1B1, NUP93, SFTPA1, FGFR2, TMBIM6, JAM3, TIPE3, CKB, VKORC1, CD63, F2RL1, SPRY1, PGLYRP1, TPM4, ERLIN1, SLC25A47, VAMP7, ADAM29, RPS24, MED25, SYTL4, STUB1, KMT2E, SP7, ATP2B2, AP3D1, TCHP, RPS3, CBL, MAFB, PPARG, DUOX1, MCL1, SRC, PABPC1, CASQ2, RALB, CLDN6, ATP1A4, TSLIG2, ATF1, ATG9A, H4C13, ATF4, CGAS, MTARC2, TMF1, UNC93B1, PRKRA, SP100, STAT6, DPEP1, SLC6A6, EDN2, SLC36A2, C1QBP, MMP28, AKT2, UQCC1, TRIM3, CAV1, PIGK, RAB10, GSS, ANXA7, CLDN7, F9, PUS7, DDIT3, PIGL, AKR1C3, DISC1, AKAP8, GTF2H2, SLC12A1, NR6A1, ST8SIA5, CRY2, MTMR4, SREBF2, RHOC, CHGA, TBX6, PIK3R6, IL7R, ASMT, CELF4, PTPRN2, HSP90AB1, HIF3A, CDH23, FBXW7, DENND1B, HFE, AHCY, CAPNS2, RAD21L1, ECM2, PRKCZ, EIF4EBP3, SEMA4B, AARS1, UBE2QL1, GRIN2B, OAZ1, CKM, IFT54, SLAIN2, TMIGD2, TRH, FOXO1, CPAP, VAC14, CACNA1D, CD19, FRY, NEDD9, ZP4, INO80, MYOC, TNNI2, ABCC2, ACVRL1, SGK1, TXNIP, CREB3L1, LRFN3, SULT2A1, PDGFRA, TMPRSS2, BLZF1, ST6GAL1, NDUFS4, PRKCB, EDNRA, TGFBR3, CCDC124, BCL2L11, PKD1, GABRA4, TMEM120A, EP300, RORC, HFM1, HLA-DRB4, MEFV, ZNF621, UBE2C, SDK2, NONO, DDX3X, MED1, SOX4, OPRD1, HYKK, ITGA1, JPH2, FBF1, HNF4G, HDAC7, DCTN2, RND2, LGR5, TRIM24, OR9Q2, CDC25A, PTPRO, BAHD1, PSMD7, LBP, IFNA8, NCK2, SESN2, CEP19, PTPRS, RGS2, SCN2A, CHRD, PDPN, HMGB2, DTL, CHMP2A, DIAPH1, ERBB4, PSME4, GAB1, WDR81, CEP85, H3C3, ADGB, PKP1, SMOX, ABRAXAS1, CRPPA, TPR, AMER1, EBI3, UBE2K, PON1, BCL2, ENG, IGF1, KDM1A, PTPRA, NAIP, PIK3R2, USF1, ENTPD2, PGR, PRXL2B, PTGES3, TACR1, XRCC5, REC8, KDSR, PCBP4, BTN3A2, ZC3HC1, RNF169, CLVS2, NAA16, CXADR, ASS1, HAUS1, SCN2B, ITGA6, KCNE1, SF3A2, HTN3, POLR1C, KCNC1, PSMA8, HMGCS2, NEU4, MYOCD, HSPB1, CAMK2B, SOHLH1, POLR2L, GNMT, PPP5C, PDE2A, SPI1, MECP2, GSTZ1, B3GNT2, MRPL21, TSC2, CAV3, CPSF4, OSTC, SLF1, FGD2, GPER1, TFB2M, GTF2H1, ADRB2, CLN6, RPS21, MYBBP1A, NUP107, UCN, SPTBN5, BCL3, UBE2B, C2, NME5, PIK3CA, BAX, PARK7, ELOVL2, HIPK1, GH2, PTEN, SLC75A1, ATP6V0C, HHEX, ANG, LAMA5, JUN, CEP164, CCL3, CALM2, FER, TGFBR1, RIC8A, SF3B3, LAMTOR4, HCN1, FLG, CASK, RYK, LAX1, SOAT1, RB1, TCAF2, ACACA, PI4K2A, PSMD8, ACOT6, CCL5, DUT, BAG1, PTGIS, ECE1, APOA1, FES, RPL5, NDFIP1, ADRB3, CPNE6, CALCRL, CHD7, PSD3, STK36, DDX18, PDZK1, GALR2, OSMR, IFT172, ATP5PB, IGF2, SCYL2, KCNMB4, ZFAT, CTNNB1, PCDH17, ABCG8, BHLHA15, PNPLA8, ANGPT1, CAST, RDH10, LRP4, RANGAP1, CD24, DLL1, ACTN2, PRSS1, ADCYAP1R1, TAF4, HYAL1, PLET1, SCP2, CD207, NHERF1, PHB1, XRCC3, DBNL, UBE2E1, CHTOP, EQTN, KCNN2, LYN, IRF7, PEX19, XCL2, PDE6H, ANAPC2, POLB, EGLN2, FGF22, SMO, VCAM1, COX7B, FBXO6, CA3, RPS6KA2, ADAM15, YME1L1, MRGBP, ACTL6A, RUFY3, KCNK17, MAPRE1, SIX4, MAMDC2, CLTCL1, SLC26A4, KCNE4, GNB1, PSMB1, BCL2L1, STK32A, SPAM1, FLCN, BAAT, FHL1, EXOC1, SLC37A4, DLL4, GLRB, MKNK1, GSK3B, PLPP4, MED14, CPLX1, CASP3, OR10G3, CCL2, MAPKAPK3, ASPH, RNASEH2B, PLA2G6, TNNC1, TOR1A, GNRH1, A2M, MAP2K1, TRPM1, SYCE2, SIX6, LLGL1, DOCK4, CDKN2A, TBC1D22A, CDK5R1, BMP7, TULP3, IGF1R, ZNRF1, SPC25, TF, TRIP10, SETDB1, SERPINB12, BTBD9, SYK, OPN1MW, RASSF9, ARID1A, CCL23, PCP4, SYNE2, ERBB2, SNAP29, NDP, CPLANE2, CDC34, NMUR2, SNAP23, TCF21, ACER1, DDX17, SLC52A1, AXIN2, AIFM1, SPHK1, SORL1, LRP6, GPCPD1, TLR3, CTLA4, EPRS1, BTRC, RCAN3, HEY1, ITGB3, EMP1, MAP2K6, CHRNB2, MAGI1, ITGAL, ARF1, KDM4C, GABRA5, MAVS, TERF2IP, SLC7A8, TMC1, RPP25, PF4, DPCD, MARS2, CSF1R, ALOX12, MGST2, SCRIB, CDK5, TREX2, PPP1R3D, MIEF2, WASF2, ATP5F1B, GPX4, UBQLN4, HLA-G, IRF4, MED4, CCL8, LMO4, RAB3IP, LRP5, MYL4, TELO2, MAP4, DDRGK1, KLF7, IYD, TRIM26, GCK, SOD1, SPTBN1, TADA3, IGLL5, NR1H3, PARP1, ODC1, GFPT1, ATP2B1, KCNH2, IL6R, S100A10, TTPA, TLR6, RPTOR, PIEZO1, LILRB1, CTNS
Column: pone.0200003.s006.txt--Unnamed_123

Genes (1173): CCL19, EBAG9, TPCN1, STRN4, TAB1, GSK3B, SCN1B, FBXL15, OCRL, GNAT2, TRIML1, CCL20, LCK, BUB1, SMARCC2, ALX1, CHD5, NBN, NFKBIB, CEP120, OPA1, MKS1, MEPCE, PMEL, GPC3, DUSP18, YWHAE, SPTBN5, JUN, ARHGAP32, ENG, AVPR1A, PSME3, EFNA5, CTSV, CALB1, COL11A2, BAG4, PRKCG, RAB3A, LST1, AKT1, SS18L1, TAAR6, CIITA, CTCFL, TERF1, UCN2, SYT6, DYNLL2, FKBP4, CYP24A1, APOBEC3C, STAMBP, TIMP3, CAV1, TLR3, KCNMB2, GUCA1C, CISH, HOXC4, ITPKA, MUC1, SETX, FAU, ADCY1, UBXN11, NQO1, QSOX2, RPUSD3, ATG5, TACR3, KAT2B, COL5A3, CABS1, NPSR1, CNOT12, PRAF2, GNAT1, HSD17B3, TBR1, GLRA2, AOPEP, PDE12, PLD6, MEIS3, FRMD7, F3, UCP1, REEP2, PSME2, OR5M1, SLC8A1, BMPR1A, TIMM9, CHAMP1, LILRB1, HNRNPAB, MYH7B, NDUFV2, SOX4, MYF6, FARS2, ADGRE2, RHAG, TBX1, LCLAT1, FOXM1, ELANE, PEMT, MAPK1, PSMD3, CSF2, CERS5, HHIPL2, HVCN1, CACNA1D, MEOX2, SEMA3F, PIK3CB, SKIL, PPBP, TFRC, PSMC3, TP63, GHRHR, CHMP6, RPS6KB2, ROBO1, USP20, ENO4, ABRA, NUP62, VWF, SLC36A2, LRRC15, NTRK2, EP300, C1QA, BRCA2, IL18R1, CCR7, SCN4A, WARS1, CLDN15, AJUBA, PI4KB, LNX1, CALM1, PKD1L2, PIK3R1, GCKR, SEH1L, CDK2, NR1D2, ACADS, PHIP, CTPS2, UST, STAG2, CADM3, CLRN1, HTR2A, CREBRF, CCNT2, TFE3, PECAM1, GFI1, IKBKG, SH3BGR, IL12A, SEMA3B, EDN2, SEMA6C, FUT3, CUL4A, PDGFRA, RAP2A, MTDH, NPPC, ADA2, PTPN1, ATP6V0E1, PLCH1, ITGB5, TAC1, RXFP2, FIS1, GDF1, CD244, KDM3B, AP1M2, ACTN1, SP1, AKAP12, BEST2, IRX5, GCDH, MAD2L2, SOX21, TSR3, MYO18A, RREB1, ACKR1, P2RX3, SAP30, PMS1, IL4, DNAJB2, ZFP42, EZH2, PHLDB1, TSEN34, GK2, H3C2, REST, RGS1, DDHD1, RPS3, GCNT1, H2BC15, LIM2, CUL3, OAZ3, SIGLEC11, LMAN1, ITK, SYS1, LTBR, PPP3CA, FBXO2, PRKCQ, ADAR, H4C15, CHRD, RNF216, CXCL2, DMTN, RUVBL1, PSMD2, MMRN1, SERPINH1, TNIP1, PPP1R17, GATA2, PSMD10, GDF6, FFAR2, AMDHD2, ANXA5, CPEB2, ITGB3, UBR2, ARHGEF10, CINP, PML, PIK3C2G, KL, GBP4, PTPN5, MRPS9, USP48, TGFB1, CD83, IRF4, STAT1, MYO9B, ERCC1, KCNH6, JAK3, CRACR2B, HSPB7, PPP5C, TIGAR, DSG4, NOS1, KEL, SLC9A5, SLC51A, SLC6A6, ASPM, ARHGEF17, LINGO1, STMN2, OR6F1, EDN1, CNGA3, SLC4A2, DLGAP5, CRABP2, DLG4, DVL3, CD86, RHBDD2, LGALS9, ORAI1, UQCRFS1, QKI, KLLN, DDO, H4C5, C6, CALM3, CHST5, SURF4, ATP1B2, DYSF, ABI1, GTF2A2, CASC3, C1QTNF3, PIK3R3, LYN, NOSIP, SHPRH, CR2, SIPA1L3, DDX54, GPLD1, WNT11, SEC61A1, DUSP10, TGFBR3, IL13, HTR2B, MAGI2, CDKN2B, WNT3A, RAB38, CDON, INSM1, IFT74, SERPINE2, BHLHA15, E2F4, PABPC1, PCSK7, GJA1, CD247, ARAF, FAM76B, PTK2B, PQBP1, FABP9, CASP8, KCNJ11, MTMR2, PPEF2, RPS29, PAK2, DSEL, SPRN, RGPD1, CD28, BRD4, EGFR, CROT, NCK2, GRN, TENT4B, TBXAS1, LPCAT1, HMGCS2, KIT, SMO, OR5D14, SLC9A4, ZFP69, ZBTB16, KDM2B, CYCS, WLS, HOXA2, GRB2, COLGALT1, AQP1, INO80, CHRNA7, ABCC8, ACVR1, PRDM9, ATP1A2, SMPDL3B, PSMB9, DLGAP3, EIF2S1, MESP1, DNAH1, LRP8, LPCAT3, PFN1, POLR1D, MAPT, NUP160, CUL1, GSTP1, EEF2K, TNFRSF19, EEF1B2, TAF4B, GRHPR, CTSD, PYDC1, IHH, HINT1, FGB, FBLN5, XRCC6, PSMD6, GCH1, HLA-F, KIF1C, ARHGDIG, PKP4, HEXA, WNT3, SAMD8, NRG1, ATRX, POLR2K, EPHB4, TDG, CD24, ARRDC3, PPP3CB, SLC38A11, STX17, IL1B, DGKZ, FBXO22, SUSD4, CENPT, BMPR1B, PKN1, TRIM11, TXNDC8, PTPN3, PSMB1, ARRDC4, PRR5L, PFKM, NPNT, COQ6, AUNIP, SLC25A6, HAO2, TRMT10A, INPP5B, SASH3, PHLPP1, SAP130, CCNB1, SLC66A1, RGN, DRD1, OR10G3, PSEN1, PHACTR4, WNT10B, WDPCP, WNT5A, SYK, CCL4, TCTN1, GREM1, CEP164, AICDA, DSP, NPTN, FGF12, GATA4, WDTC1, CCNB1IP1, AXL, H4C4, SPTBN1, SLC12A4, SLC9A1, MMP15, GNB4, A4GALT, EVX1, COL11A1, BCL2, SH2D1A, PRKAR1B, LALBA, HMOX1, CA4, TOPORS, JSRP1, SYTL1, ANAPC11, SLC11A1, SNRPD1, PIK3R5, RASGRP1, MED1, PIDD1, SOCS4, KLKB1, COMMD1, MAN2B2, SLIT2, RELA, TRIM32, BARD1, RIC1, YWHAG, S1PR5, TFB2M, BTG2, PKDREJ, TPR, HIGD1A, HSD17B14, NEK2, P4HA2, GLS2, POU2F3, APBB2, CRH, BMP15, ENPEP, NR2F6, EEF1A1, SEC24A, PRKN, PLK3, IFT57, PLB1, FHL2, CAND1, SNAP91, CD44, INPP5K, MED16, PRPF19, IFT54, PAK1, SREBF1, ADRA2B, SCGB3A1, GATA5, DOC2A, RPS23, DOCK1, TRIM71, NDUFB9, SREBF2, NDUFV3, DGAT1, SHH, BST2, PF4, PSMC5, EPO, ARHGAP35, RPA1, BRWD3, AURKC, GPR68, FIGNL1, ENY2, CHMP1B, MYL6, COMTD1, EN2, LIN7B, OBSCN, PTK6, FXYD5, HSPA1L, MAP7, NR1H2, FGF9, KCNK1, KYNU, MAP2K6, NABP2, SUFU, ITGA8, PGLYRP1, AHCYL1, NDUFS5, GM2A, PTPRD, CACNB3, ETV1, RNF20, CSF1R, NDC1, MAP4K3, YWHAB, EXT1, MRPL43, MEFV, COXFA4, CDC25B, PSMD13, DLX5, RPL24, RPS25, EGR1, NTRK1, NUDT9, ULBP3, XYLB, P2RX5, NDUFB1, TNFSF10, TPI1, ANK3, DVL2, PDCD6, OLA1, LUM, PAFAH1B1, EFR3A, POLE4, PIK3CA, PLA2G10, KDM4A, OR10G2, MAPK8, PTCHD3, DRD5, TF, RPL12, DNAJC1, PGF, NCR2, LEF1, LEFTY1, GLRA1, MED24, MTM1, EZR, NFASC, NOS2, ID1, PARK7, ELOVL4, DCTN2, BID, HINFP, UHRF2, APOC1, GRIN2D, PAFAH1B3, SEC24B, S100P, EMG1, KIF4A, ADAM8, ADRA2C, GPR22, RRS1, CNTN2, NUF2, PPP1R3B, HSP90AB1, RPGRIP1, SLC6A11, HLA-DRB4, BBS2, ELOVL5, PCGF2, PRKACB, DUSP22, PSMB7, ACHE, PTGDS, CCNY, PSMB2, HYOU1, PDPN, BMP4, HPRT1, KDR, XCL1, KCNN4, TAOK3, TIMM8B, CCL27, PPARD, PKLR, MASP1, ADM, HOXA5, B3GALT5, PSMD9, UBA52, DKKL1, MYOD1, PRTN3, PTGER4, LGI1, GTF2F2, NSMCE2, PASK, SERINC4, PDE5A, DNM2, FGFR2, EPHB2, FN1, GUF1, CLIC2, EPHA2, CCT8, JUP, MATN3, CD27, GALNT4, TBX3, SMG1, RASSF1, DOLPP1, APC2, STK38, CTSS, SYVN1, GRM8, NRTN, VTCN1, SFRP5, PYCARD, ANXA1, RPL23, CLASP2, MAPK14, THY1, CDC25C, FGF2, CCNA2, PDPK1, ERC1, COL1A1, GNG10, GPD1L, RAB20, PLK1, IMPG2, ITPR1, PROC, CRHR1, FLOT1, UBE2B, TRIM13, PTPRM, ACOX1, SYT11, B4GALT1, ZPR1, RANGRF, ACVR2A, KITLG, KCNAB2, EREG, NUP98, H3C4, PLK5, COPG1, RGS13, OXT, DHH, AKTIP, PUM1, CUX1, PRDM1, CD74, ATP5MG, GPX5, SNX13, F13B, FEV, AIFM2, NTSR1, SSH3, PIBF1, CHKB, CDC42, CEP250, CACNA2D3, AARS1, CASR, PPP3R1, CRHBP, SEC23A, EPS15, SYT3, SPN, CHCHD4, ARRB1, TEX15, FER, PTPRR, STK4, SLC5A5, ERCC3, CRB2, SWAP70, CYP4X1, OMD, C3, RNASE2, CHRNA9, SPAG16, HLX, ETV3, NSD2, INS, AMPH, CUBN, NUDT10, RUNX2, MMP11, CRNKL1, CYBA, HOXA11, MMP9, ITGA2, FEZF1, ENSA, DMRT2, SDHA, RNF4, TUBGCP5, CCKAR, KIF3A, SKP1, TRIP12, GRIA3, COPS5, BARHL1, SYT7, NOL3, H1-3, PYY, SPRY2, MTF1, SIK3, SNRNP35, ABCB11, UTRN, HMSD, IRX1, PDGFB, SLC60A2, PKD2, SYT17, PAX2, ITGA1, MCMBP, ZNF304, SLC12A8, COL6A2, IL15RA, METTL16, ABCA1, MMS22L, MYO7B, MCU, PTPN22, VCAM1, KCND3, S100A7, RAD9B, HDAC6, METRN, MECP2, PIP5K1A, DISC1, PPP2R1A, SNRNP27, DDAH1, TMEM100, HNRNPA0, GPC1, HLA-G, SYCP3, SASH1, OR5T1, NANOS2, LRP3, MFN2, KCNMB1, PIGH, GRIN2C, SLC6A4, ALDH5A1, TAS2R45, ZNF207, FOXN2, ADORA2B, GABRA5, KCNJ6, NUP58, TMEM233, HDAC4, TNRC6C, FSHR, LPAR3, TRIB3, HAX1, FOXO3, CAVIN4, MRPL46, SLIT3, CXCL3, KPLCE, IFNG, USP12, C9, RABGEF1, PTEN, PSMB8, HK3, GRID2, RUFY3, PRKCI, MCM2, CELSR3, STAT5B, SPAG8, PRKD1, RIN1, CADM2, SHROOM4, CHAF1B, H3C11, AGO1, VAPB, CYP11B2, C5AR2, CHMP4C, SERINC5, SLC25A5, SLC39A4, TLR7, TARDBP, C2CD2L, CIB1, ISL2, NOTCH1, ME3, CACNG5, RNF139, CCN2, ANGPT1, GLG1, CHMP1A, IL5, SQSTM1, CLASP1, AGFG1, LRGUK, FANCG, CYP26C1, FEZF2, HRAS, ALDH3A2, STAR, CHEK2, CASP3, GPR4, SDCCAG8, CRIPTO, NDUFB7, SRSF6, ESPN, KIF2A, GINS2, RDH10, GOLPH3, NGF, SPTBN4, MLH1, CPS1, CSPG4, TLR4, CAPN2, GSN, PTHLH, CLVS1, IL15, PTPN2, GNB1, CATSPER1, H1-2, LGR4, NLGN4X, ANXA3, EPHB1, HGF, TUBGCP3, PNKD, GLT6D1, RPL27, OR1N1, CYP3A5, KLF6, FGF10, FERRY3, AURKA, RNF166, EDNRA, TSC1, HTT, EIF4EBP2, MUCL3, GALNT17, MOCOS, PAX1, CRBN, BMP10, CDK5, ITIH5, CAMK2D, NOG, SENP3, DCTPP1, BRAF, SMAD4, RAB31, KRAS, SALL1, ATP2A2, RPS9, KCNA5, TFDP1, LMAN2L, ANKFY1, MRPL33, RAPGEF4, RALB, RFTN2, PSD2, ALOXE3, HK2, PSMB6, HAS3, GABARAPL1, ADA, ATP2B4, APOH, MICAL1, TRPV4, ALDH1A3, LIFR, NKX2-5, FGF8, PDHX, SPART, RINL, MNAT1, NRSN2, PTPRN, OR14I1, TIMM10, DENND3, ST3GAL5, LCMT1, POLR1H, MED21, LARS2, APC, NME1, ATP6V0A4, CASP14, RIPK2, DCBLD2, FASTKD4, AMELX, RMI2, GNAI3, GDF11, FBXL7, TSPAN32, SORCS3, DCHS1, SLC35C1, ZFYVE28, SLC8A2, NOX4, PSMD11, STON2, TFAP2B, TGFB3, CCL7, CWC22, SCFD1, ARF1, SOX8, DAPK1, TLE5, BAIAP2L1, PICK1, GLI3, DUSP1, IL18, HMGA1, SART3, HNF1B, DNM1, SRC, LOXL2, ICE1, GZMA, HAUS7, TSPAN5, BCS1L, ATP6V0A2, TRIM34, TFDP2, HSBP1, UBE2O, MBTPS1, CTSH, SEMA3D, CNP, MCM7, P3H2, ATP8A1, IGF1, HCN3, ATM, TERT, PI4K2A, ACSS1, GPR78, PSMF1, THOC2, CXCR3, LLGL2, ALOX15, DCDC2, MSTN, FGF17, PKD2L1, TH, ATP9A, DMRT1, UBE2J1, NR1D1, ATP2C2, BAX, SLC4A5, IL2, CHML, MAX, VAMP3, NME7, CCR1, EXOSC9, IPO9, GSDME, OR10G6, IFNAR1, AIF1, UBA5, MRPL13, ZC3H3, OR1Q1, CCK, RARG, ITGB2, CD276, POU2F2, ST6GAL2, VAMP7, C4BPB
Column: pone.0200003.s006.txt--Unnamed_124

Paper: PMC6049916 (part 45 of 145)
